Source: Rummagene, which extracts columns of genes from supplementary tables. Genes are given as human symbols even where the study used another organism, and not in the table's order.

Genes (9): IL6, STAT3, CASP3, SRC, EGFR, IL1B, BCL2, AKT1, TNF
Column: 41598_2025_Article_23982.nxml-Table_1-Gene_name

Paper: PMC12623962
